Paper: PMC13802463
Source: Rummagene, which extracts columns of genes from supplementary tables. Genes are given as human symbols even where the study used another organism, and not in the table's order.

Column: v1.xml-Table_2-Gene
Genes (13): CDK1, ALK, KRAS, TP53, CDKN2A, NOTCH1, EGFR, CCNA2, CCNB1, PIK3CA, SOX2, CDK2, BRAF
